Paper: PMC7929966
Gene lists read by software from the paper's tables and supplementary files (Rummagene). Names were converted to human gene symbols, whatever the organism studied; row order is not kept.

Column: 12017_2020_Article_8639.nxml--Gene
Caption: gene expression of several markers for neuronal growth, synaptic plasticity and antioxidant system (Table **4**)  Relative normalized mRNA expression of relevant genes in brain tissue. Data are adjusted to aged control group = 100%; n = 10; Displayed are means ± SEM; one-way ANOVA with Dunnett´s multiple comparison post hoc test using oldCon as reference for statistical comparison; normalized to the mRNA expression levels of beta-2-microglobulin (B2M) and phosphoglycerate kinase 1 (PGK1)SynaptophysinNGFBDNFGAP43KEAP1NRF2CREB1IL1β
Genes (5): BDNF, GAP43, KEAP1, NGF, CREB1
